Source: Rummagene, which extracts columns of genes from supplementary tables. Genes are given as human symbols even where the study used another organism, and not in the table's order.

Genes (15): B2M BCL6 CD58 CDKN2A FLT3LG KLF2 KMT2D LPL MGA MYD88 NOTCH1 SETD2 TNFAIP3 TNFRSF14 TP53
Column: cancers-17-00907.nxml-Table_1-Disease

Paper: PMC11899122
